Paper: PMC6894143
Gene lists read by software from the paper's tables and supplementary files (Rummagene). Names were converted to human gene symbols, whatever the organism studied; row order is not kept.

Column: 13073_2019_692_MOESM1_ESM.xlsx-Table_S5-Donor_gene
Caption: v0.29.5 using standard settings [25] and Delly v0.7.2 [26] using the following settings: “-q **1**  Additional file 1: Table S1. Coordinates of the de novo SV breakpoint junctions detected in the 39 individuals by WGS. Table S2. List of external data sources used in this study. Table S3. Phenotype information of the 39 included patients with de novo SVs. Table S4. Candidate driver genes detected for each included patient. Table S5. Fusion genes detected in the patients by RNA sequencing. Table S6. Candidate driver genes detected in patients’ cohorts. Table S7. Detected de novo copy number variants in 154 patients of the diagnostics cohort
Genes (9): CADPS2 CPED1 GPR75-ASB3 GRID2 KCND2 MBNL1 RNGTT SATB2 SLC22A2

Column: 13073_2019_692_MOESM1_ESM.xlsx-Table_S5-Acceptor_gene
Genes (8): ATG5 BMPR1B COL21A1 CPED1 KCND2 PTPRZ1 RTN4IP1 SLC22A2
